Paper: PMC10984508
Source: Rummagene, which extracts columns of genes from supplementary tables. Genes are given as human symbols even where the study used another organism, and not in the table's order.

Column: ALZ-20-1637-s005.xlsx-Table_S9-Table_S9_Combined_table_of_Log2FC_values_for_trajectory_analysis_annotated_for_mitochondrial_cytoskeletal_and_astrocytic_function
Genes (2490): AAK1, AARS1, ABAT, ABCA7, ABCB7, ABCB8, ABCD3, ABCE1, ABCG2, ABHD10, ABHD12, ABHD16A, ABHD6, ABI1, ABI2, ABLIM1, ABLIM2, ABR, ACAA2, ACACA, ACAD8, ACAD9, ACADL, ACADM, ACADSB, ACADVL, ACAN, ACAP2, ACAP3, ACAT1, ACBD6, ACHE, ACLY, ACO1, ACO2, ACOT11, ACOT13, ACOT7, ACOX1, ACP1, ACP2, ACSBG1, ACSF2, ACSL1, ACSL3, ACSL6, ACTB, ACTBL2, ACTG1, ACTN1, ACTN2, ACTN4, ACTR10, ACTR1A, ACTR1B, ACTR2, ACTR3, ACTR3B, ACYP1, ACYP2, ADAM10, ADAM11, ADAM22, ADAM23, ADAP1, ADCK5, ADCY1, ADCY2, ADCY3, ADCY9, ADCYAP1R1, ADD1, ADD2, ADD3, ADGRB1, ADGRB2, ADGRB3, ADGRG1, ADGRL1, ADGRL2, ADGRL3, ADH5, ADK, ADSL, ADSS1, ADSS2, AFDN, AFG3L2, AGAP2, AGAP3, AGFG1, AGFG2, AGK, AGL, AGO2, AGPAT1, AGPAT3, AGPAT4, AGPAT5, AHCY, AHCYL1, AHCYL2, AHSA1, AIFM1, AIFM3, AJM1, AK1, AK2, AK3, AK4, AK5, AKAP10, AKAP12, AKAP5, AKAP7, AKR1A1, AKR1B10, AKR7A2, AKT3, ALB, ALCAM, ALDH18A1, ALDH1A1, ALDH1B1, ALDH1L1, ALDH2, ALDH3A2, ALDH4A1, ALDH5A1, ALDH6A1, ALDH7A1, ALDH9A1, ALDOA, ALDOC, ALG2, AMIGO1, AMPD2, AMPH, ANK1, ANK2, ANK3, ANKFY1, ANKH, ANKS1B, ANP32A, ANXA11, ANXA5, ANXA6, ANXA7, AP1B1, AP1G1, AP1M1, AP1S1, AP2A1, AP2A2, AP2B1, AP2M1, AP2S1, AP3B2, AP3D1, AP3M2, AP3S2, APBA1, APBB1, APC, APLP1, APMAP, APOE, APOO, APOOL, APP, APPL1, APPL2, AQP4, ARAF, ARF5, ARF6, ARFGAP1, ARFGEF2, ARFIP2, ARHGAP1, ARHGAP21, ARHGAP23, ARHGAP26, ARHGAP32, ARHGAP39, ARHGAP44, ARHGDIA, ARHGEF12, ARHGEF2, ARHGEF6, ARHGEF7, ARHGEF9, ARL15, ARL3, ARL6IP1, ARL6IP5, ARL8A, ARL8B, ARMC1, ARMC10, ARMC6, ARMC8, ARPC1A, ARPC2, ARPC3, ARPC4, ARPC5, ARPC5L, ARPP19, ARRB1, ARVCF, ASAH1, ASAP1, ASL, ASPA, ASPHD2, ASPSCR1, ASRGL1, ASS1, ASTN1, ATAD1, ATAT1, ATCAY, ATG2B, ATG3, ATG9A, ATIC, ATL1, ATL2, ATP1A1, ATP1A2, ATP1A3, ATP1B1, ATP1B2, ATP1B3, ATP2A2, ATP2B1, ATP2B2, ATP2B3, ATP2B4, ATP2C1, ATP4A, ATP5F1B, ATP5MF, ATP5MG, ATP5MK, ATP5PB, ATP5PD, ATP5PF, ATP5PO, ATP6AP1, ATP6AP2, ATP6V0A1, ATP6V0C, ATP6V0D1, ATP6V1A, ATP6V1B2, ATP6V1C1, ATP6V1D, ATP6V1F, ATP6V1G1, ATP6V1G2, ATP6V1H, ATP8A1, ATP9A, ATRN, ATXN10, AUH, AVL9, BAG5, BAG6, BAIAP2, BANF1, BASP1, BAX, BCAN, BCAP31, BCAS1, BCAS3, BCAT1, BCL2L13, BCR, BCS1L, BDH1, BEGAIN, BIN1, BIRC6, BLMH, BLTP3B, BLVRA, BMPR2, BOLA2, BPHL, BPNT1, BRI3BP, BRINP1, BRINP2, BRK1, BRSK1, BRSK2, BSG, BSN, C1QB, C1QBP, C1QC, C1QTNF4, C2CD2L, C2CD5, CA2, CAB39, CACNA1A, CACNA1B, CACNA1C, CACNA1E, CACNA2D1, CACNA2D2, CACNA2D3, CACNB1, CACNB2, CACNB3, CACNB4, CACNG8, CACYBP, CADM1, CADM2, CADM3, CADM4, CADPS, CADPS2, CALB1, CALB2, CALCOCO1, CALR, CALU, CAMK1, CAMK1D, CAMK2A, CAMK2B, CAMK2D, CAMK2G, CAMK4, CAMKV, CAMSAP3, CAND1, CANX, CAP1, CAP2, CAPN1, CAPN2, CAPN5, CAPNS1, CAPRIN1, CAPZA1, CAPZA2, CAPZB, CARM1, CARMIL2, CARS2, CASK, CASKIN1, CAT, CBR1, CBR3, CBR4, CC2D1A, CCDC127, CCDC177, CCDC22, CCDC92, CCDC93, CCNY, CCT2, CCT3, CCT4, CCT5, CCT6A, CCT7, CCT8, CD200, CD44, CD47, CD81, CD82, CD9, CDC37, CDC42, CDC42BPA, CDC42BPB, CDC42EP4, CDC50A, CDH10, CDH11, CDH13, CDH2, CDIP1, CDIPT, CDK5, CDKL5, CDS2, CELF2, CEP170, CEP170B, CFL1, CFL2, CHADL, CHCHD3, CHCHD6, CHID1, CHL1, CHMP1A, CHMP2A, CHMP6, CHMP7, CHORDC1, CHP1, CHRM1, CISD1, CISD2, CIT, CKAP4, CKAP5, CKB, CLASP1, CLASP2, CLCN2, CLCN6, CLDN10, CLDND1, CLEC2L, CLINT1, CLIP1, CLIP2, CLMN, CLPP, CLPTM1, CLTA, CLTB, CLTC, CLU, CLVS1, CLYBL, CMBL, CMC1, CMPK1, CMTM5, CNDP2, CNIH2, CNIH3, CNKSR2, CNNM1, CNNM2, CNNM3, CNOT1, CNOT12, CNP, CNPY2, CNR1, CNRIP1, CNTN1, CNTN2, CNTN3, CNTNAP1, CNTNAP2, CNTNAP4, COA3, COA7, COASY, COMT, COMTD1, COPS2, COPS3, COPS4, COPS5, COPS6, COPS7A, COPS8, COQ5, COQ6, COQ8A, COQ9, CORO1A, CORO1B, CORO1C, CORO2B, COTL1, COX4I1, COX5A, COX6A1, COX6B1, COX6C, COX7A2, COX7C, COXFA4, CPD, CPE, CPLX1, CPLX2, CPNE1, CPNE2, CPNE3, CPNE4, CPNE6, CPNE7, CPNE8, CPOX, CPT1A, CPT1C, CRAT, CRELD1, CRK, CRKL, CRMP1, CROCC, CRTAC1, CRTC1, CRYAB, CRYM, CRYZ, CRYZL1, CS, CSE1L, CSNK1A1, CSNK1G1, CSNK2A1, CSNK2A2, CSNK2B, CSPG5, CSRP1, CST3, CTBP1, CTNNA1, CTNNA2, CTNNB1, CTNND1, CTNND2, CTSB, CTTN, CTTNBP2, CUL1, CUL2, CUL3, CUL5, CYB5A, CYB5B, CYB5R1, CYB5R3, CYC1, CYCS, CYFIP1, CYFIP2, CYLD, CYP46A1, CYRIA, CYRIB, CYSTM1, CYTH1, CYTH2, DAAM1, DAB1, DAB2IP, DAD1, DAG1, DAGLA, DAP3, DARS1, DBI, DBN1, DBNL, DBT, DCAKD, DCC, DCLK1, DCLK2, DCTN1, DCTN2, DCTN3, DCTN4, DCTN5, DCUN1D3, DDAH1, DDAH2, DDB1, DDHD2, DDOST, DDX1, DDX6, DECR1, DENR, DERL1, DGKB, DGKE, DGKG, DGKI, DGKQ, DGKZ, DGUOK, DHODH, DHRS1, DHRS4, DHRS7, DHRS7B, DIP2B, DIP2C, DIRAS1, DIRAS2, DKK3, DLAT, DLD, DLG1, DLG2, DLG3, DLG4, DLGAP1, DLGAP2, DLGAP3, DLGAP4, DLST, DMAC2L, DMD, DMTN, DMWD, DMXL2, DNAH1, DNAJA1, DNAJA2, DNAJA3, DNAJA4, DNAJB1, DNAJB11, DNAJB14, DNAJB2, DNAJB4, DNAJC11, DNAJC13, DNAJC5, DNAJC6, DNAL1, DNER, DNM1, DNM1L, DNM2, DNM3, DNPEP, DOC2A, DOCK3, DOCK4, DOCK9, DPCD, DPM1, DPP10, DPP6, DPYSL2, DPYSL3, DPYSL4, DPYSL5, DRG2, DSP, DST, DSTN, DTNA, DUSP3, DYNC1H1, DYNC1I1, DYNC1I2, DYNC1LI1, DYNC1LI2, DYNLL2, DYNLRB1, ECHDC1, ECHS1, ECI1, ECI2, EEA1, EEF1A1, EEF1A2, EEF1D, EEF1G, EEF2, EFHD2, EFR3A, EFR3B, EGFR, EHD1, EHD3, EIF2S1, EIF2S2, EIF3B, EIF3C, EIF3D, EIF3E, EIF3F, EIF4A1, EIF4A2, EIF4B, EIF4E, EIF4G1, EIF4G2, EIF4G3, EIF4H, EIF5, EIF5A, EIPR1, ELAVL2, ELFN2, ELMO2, ELMOD1, ELOB, ELOC, EMB, EMC1, EMC2, EMC6, EMC8, ENAH, ENDOD1, ENO1, ENO2, ENOPH1, ENPP6, ENSA, ENTPD2, ENTPD3, EPB41L1, EPB41L2, EPB41L3, EPHA4, EPHA7, EPHB2, EPHB3, EPHX1, EPM2AIP1, EPN1, EPN2, EPN3, EPRS1, EPS15, EPS15L1, ERC1, ERC2, ERGIC1, ERI3, ERLIN2, ERMP1, ERP29, ESD, ESYT2, ETF1, ETFA, ETFB, ETFDH, ETHE1, EXOC2, EXOC3, EXOC4, EXOC5, EXOC6B, EXOC7, EXOC8, EXOG, EXTL2, EZR, F3, FAAH, FABP3, FABP5, FABP7, FAF2, FAH, FAHD1, FAIM2, FAM131B, FAM162A, FAM171A2, FAM171B, FAM177A1, FAM228B, FAM241B, FAM81A, FARP1, FARSA, FARSB, FASN, FBXL16, FBXL20, FBXO2, FBXO41, FECH, FERMT2, FGF12, FH, FHL1, FIBCD1, FIBP, FIS1, FKBP1A, FKBP1B, FKBP2, FKBP3, FKBP4, FKBP8, FLII, FLOT1, FLOT2, FMN2, FMNL1, FMNL2, FMR1, FN3K, FN3KRP, FNTA, FNTB, FOLH1, FRRS1L, FSCN1, FSD1, FUNDC1, FUNDC2, FXYD6, FXYD7, FYN, G3BP2, GAA, GABARAPL2, GABBR1, GABBR2, GABRA1, GABRA2, GABRA3, GABRA5, GABRB1, GABRB2, GABRB3, GABRG2, GAD1, GAD2, GAK, GALNT16, GALNT17, GANAB, GAP43, GART, GAS7, GATD1, GBE1, GCAT, GCDH, GCLC, GCN1, GCSH, GDA, GDAP1, GDAP1L1, GDE1, GDI1, GDI2, GDPD1, GET3, GET4, GFAP, GFER, GFM1, GFM2, GGA3, GGCT, GGT7, GIPC1, GIT1, GJA1, GK, GLG1, GLO1, GLOD4, GLRX, GLRX3, GLS, GLTP, GLUD1, GLUL, GMFB, GMPR, GMPS, GNA11, GNA13, GNAI1, GNAI2, GNAI3, GNAL, GNAO1, GNAQ, GNAS, GNAZ, GNB1, GNB2, GNB5, GNG12, GNG13, GNG2, GNG3, GNG4, GNG7, GNL1, GNPDA1, GOLGA5, GOLGA7, GOLGA7B, GOLGB1, GORASP2, GOT1, GOT2, GPC1, GPC4, GPD1, GPD1L, GPD2, GPHN, GPI, GPM6A, GPM6B, GPR158, GPR37, GPR37L1, GPRC5B, GPRIN1, GPS1, GPT, GPT2, GPX1, GPX4, GRB2, GRHPR, GRIA1, GRIA2, GRIA3, GRIA4, GRID1, GRIK2, GRIN1, GRIN2A, GRIN2B, GRIPAP1, GRK2, GRK6, GRM1, GRM2, GRM3, GRM4, GRM5, GRM7, GRPEL1, GSK3A, GSK3B, GSN, GSPT1, GSR, GSTA4, GSTK1, GSTM1, GSTM5, GSTO1, GSTZ1, GUCY1A2, GUCY1B1, GYS1, HACD3, HACE1, HADH, HADHA, HADHB, HAGH, HAPLN1, HAPLN4, HARS1, HCCS, HCN1, HCN2, HCN4, HDAC6, HDHD2, HDHD3, HEATR5B, HEBP1, HEPACAM, HERC4, HEXB, HGS, HIBADH, HIBCH, HINT1, HINT2, HINT3, HIP1R, HK1, HMGB1, HMGCL, HMOX2, HNRNPA2B1, HNRNPA3, HNRNPD, HNRNPK, HOMER1, HOMER2, HOMER3, HPCA, HPCAL1, HPCAL4, HPRT1, HSBP1, HSD17B10, HSD17B11, HSD17B12, HSD17B4, HSDL1, HSP90AA1, HSP90AB1, HSP90B1, HSPA12A, HSPA12B, HSPA13, HSPA2, HSPA4, HSPA4L, HSPA5, HSPA8, HSPA9, HSPD1, HSPE1, HSPH1, HTRA2, HTT, HYCC2, HYOU1, IARS2, ICA1, ICAM5, IDE, IDH1, IDH2, IDH3A, IDH3B, IDH3G, IDI1, IFT81, IGSF11, IGSF21, IGSF8, IL1RAP, ILDR2, ILK, IMMT, IMPA1, IMPACT, INA, INPP1, INPP4A, INPP5A, INPP5J, IPO4, IPO5, IPO7, IPO9, IQGAP2, IQSEC1, IQSEC2, IQSEC3, IRGM, IRGQ, ISLR2, IST1, ISYNA1, ITFG1, ITGAV, ITGB1, ITGB8, ITM2B, ITM2C, ITPKA, ITPR1, ITPR3, ITSN1, IVD, JAGN1, JUP, KALRN, KATNB1, KBTBD11, KCNA1, KCNA2, KCNA4, KCNA6, KCNAB1, KCNAB2, KCNC1, KCND2, KCND3, KCNIP2, KCNIP4, KCNJ10, KCNJ11, KCNJ3, KCNJ4, KCNMA1, KCNN2, KCNQ2, KCTD12, KCTD16, KCTD4, KDSR, KGD4, KIDINS220, KIF13B, KIF1A, KIF21A, KIF2A, KIF3A, KIF5A, KIF5B, KIF5C, KIT, KLC1, KLC2, KLHL22, KPNA1, KPNA3, KPNA4, KPNB1, KRAS, L1CAM, L2HGDH, LACTB, LAMA3, LAMP1, LAMP2, LAMTOR1, LAMTOR2, LAMTOR3, LANCL1, LANCL2, LAP3, LARP1, LASP1, LCMT1, LDHA, LDHB, LETM1, LETMD1, LGALSL, LGI1, LGI2, LGI3, LIN7A, LIN7B, LIN7C, LINGO1, LLGL1, LMAN1, LMAN2, LMBRD2, LMTK3, LNPEP, LNPK, LONP1, LPCAT1, LPGAT1, LRFN4, LRP1, LRP1B, LRPAP1, LRPPRC, LRRC40, LRRC47, LRRC4B, LRRC4C, LRRC57, LRRC59, LRRC7, LRRC8A, LRRC8B, LRRC8C, LRRC8D, LRRTM1, LRRTM4, LSAMP, LTA4H, LTN1, LXN, LY6H, LYNX1, LYPD1, LYPLA2, LYRM4, LYSMD1, LYST, LZTFL1, LZTS3, M6PR, MACF1, MACROD1, MACROD2, MADD, MAG, MAGI1, MAGI2, MAIP1, MAL2, MAN2C1, MAOA, MAOB, MAP1A, MAP1B, MAP1LC3A, MAP1LC3B, MAP1S, MAP2, MAP2K1, MAP2K4, MAP2K6, MAP4, MAP6, MAPK1, MAPK10, MAPK15, MAPK3, MAPK8, MAPK8IP3, MAPRE1, MAPRE2, MAPRE3, MAPT, MARCHF5, MARCKS, MARK2, MARK3, MARK4, MAST1, MAT2A, MAT2B, MBLAC2, MBOAT7, MBP, MCAT, MCCC1, MCCC2, MCEE, MCTS1, MCU, MDH1, MDH2, MDP1, ME1, ME2, ME3, METTL26, MFF, MFN2, MFSD6, MGLL, MGRN1, MGST3, MICAL3, MICOS13, MICU1, MICU3, MIEN1, MIF, MIGA1, MIGA2, MINK1, MIX23, MLC1, MLEC, MLST8, MMUT, MOB4, MOG, MOGS, MPC2, MPDU1, MPI, MPP1, MPP2, MPP3, MPST, MPV17L, MRAS, MRPL12, MRPL13, MRPL4, MRPL45, MRPS21, MRPS23, MRPS27, MRPS9, MRRF, MSN, MSRA, MSRB2, MT-ATP8, MT-CO1, MT-CO2, MT-CYB, MT-ND1, MT-ND2, MT-ND3, MT-ND4, MT-ND5, MT3, MTARC2, MTCH1, MTCH2, MTCL3, MTDH, MTFP1, MTFR1L, MTHFD1, MTHFD1L, MTMR1, MTMR2, MTMR9, MTOR, MTPN, MTX1, MTX2, MTX3, MUL1, MYADM, MYDGF, MYH10, MYH14, MYH9, MYL6, MYLK, MYO18A, MYO1D, MYO5A, MYO6, NAA15, NAA25, NADK2, NAMPT, NAP1L1, NAP1L4, NAPA, NAPB, NAPG, NARS1, NAXD, NAXE, NBEA, NCALD, NCAM1, NCAM2, NCAN, NCDN, NCEH1, NCK2, NCKAP1, NCKIPSD, NCLN, NCS1, NCSTN, NDEL1, NDRG1, NDRG2, NDRG3, NDRG4, NDUFA1, NDUFA10, NDUFA11, NDUFA12, NDUFA13, NDUFA2, NDUFA3, NDUFA5, NDUFA6, NDUFA7, NDUFA8, NDUFA9, NDUFAB1, NDUFAF3, NDUFAF4, NDUFB1, NDUFB10, NDUFB11, NDUFB3, NDUFB4, NDUFB5, NDUFB6, NDUFB7, NDUFB8, NDUFB9, NDUFC2, NDUFS1, NDUFS2, NDUFS3, NDUFS4, NDUFS5, NDUFS6, NDUFS7, NDUFS8, NDUFV1, NDUFV2, NEBL, NECAB2, NECAP1, NECTIN1, NEDD4L, NEDD8, NEFH, NEFL, NEFM, NEGR1, NELL2, NEO1, NF1, NFASC, NFS1, NFU1, NGEF, NHERF1, NIF3L1, NIPSNAP1, NIPSNAP2, NIPSNAP3B, NISCH, NIT1, NLGN1, NLGN2, NLGN3, NLN, NLRX1, NME1, NMT1, NNT, NOL3, NOMO1, NOS1, NPEPPS, NPLOC4, NPTN, NPTX1, NRAS, NRBP2, NRCAM, NRP1, NRP2, NRXN1, NRXN2, NRXN3, NSF, NSFL1C, NSMF, NT5C, NT5M, NTM, NTNG1, NTNG2, NTPCR, NTRK2, NTRK3, NUCB1, NUDC, NUDT2, NUDT3, NUMBL, NWD2, OAT, OCIAD1, OCIAD2, OCRL, OGA, OGDH, OGDHL, OGT, OLA1, OLFM1, OMG, OPA1, OPA3, OPCML, OSBP, OSBPL6, OSBPL8, OTUB1, OXCT1, OXR1, OXSR1, P2RY12, P4HB, PA2G4, PABPC1, PABPC4, PACS1, PACSIN1, PACSIN2, PADI2, PAFAH1B1, PAFAH1B2, PAFAH1B3, PAICS, PAIP1, PAK1, PAK3, PALM, PALM2AKAP2, PAM, PARK7, PCBP1, PCBP2, PCCA, PCCB, PCDH1, PCDH7, PCDH9, PCDHGC5, PCK2, PCLO, PCMT1, PCSK1N, PCSK2, PCYOX1, PCYOX1L, PCYT2, PDAP1, PDCD10, PDCD5, PDCD6, PDCD6IP, PDE10A, PDE1A, PDE1B, PDE4D, PDHA1, PDHB, PDHX, PDIA3, PDIA4, PDIA6, PDK1, PDK2, PDK3, PDP1, PDPR, PDXK, PDXP, PEBP1, PEF1, PEG10, PEPD, PEX5L, PFDN2, PFDN4, PFDN5, PFDN6, PFKL, PFKM, PFKP, PFN1, PFN2, PGAM1, PGAM5, PGAP1, PGBD5, PGD, PGK1, PGLS, PGM2L1, PGP, PGRMC1, PGRMC2, PGS1, PHACTR1, PHB1, PHB2, PHF24, PHGDH, PHYHIP, PHYHIPL, PI4K2A, PI4KA, PICALM, PICK1, PIGK, PIGS, PIGU, PIK3C3, PIK3R4, PIN1, PIP4K2A, PIP4K2B, PIP4K2C, PIP5K1A, PIP5K1C, PITPNA, PITPNM1, PITPNM2, PITRM1, PKM, PKP2, PLBD2, PLCB1, PLCD1, PLCH2, PLCL2, PLCXD3, PLD3, PLEC, PLEKHA5, PLGRKT, PLLP, PLP1, PLPBP, PLPP3, PLPPR1, PLPPR2, PLPPR4, PLS3, PLXNA1, PLXNA2, PLXNA4, PLXNB1, PLXNB2, PLXNC1, PMM1, PMPCA, PNP, PNPLA8, PODXL2, POLDIP2, POR, PORCN, PPA1, PPA2, PPFIA2, PPFIA3, PPFIA4, PPIA, PPIB, PPID, PPIL1, PPM1A, PPM1E, PPM1H, PPME1, PPP1CA, PPP1CB, PPP1CC, PPP1R12A, PPP1R21, PPP1R7, PPP1R9A, PPP1R9B, PPP2CA, PPP2R1A, PPP2R2A, PPP2R5A, PPP2R5C, PPP2R5D, PPP2R5E, PPP3CA, PPP3CB, PPP3R1, PPP5C, PPP6R2, PPT1, PPTC7, PRDX1, PRDX2, PRDX3, PRDX4, PRDX5, PRDX6, PREP, PREPL, PREX2, PRICKLE2, PRKAA1, PRKACA, PRKACB, PRKAG2, PRKAR1A, PRKAR1B, PRKAR2A, PRKAR2B, PRKCA, PRKCB, PRKCE, PRKCG, PRKCSH, PRMT1, PRMT5, PRMT8, PRNP, PRODH, PRPS2, PRPSAP1, PRPSAP2, PRRC2C, PRRT1, PRRT2, PRRT3, PRUNE1, PRXL2A, PRXL2B, PSAP, PSAT1, PSD, PSD3, PSMA1, PSMA2, PSMA3, PSMA4, PSMA5, PSMA6, PSMA7, PSMB1, PSMB2, PSMB3, PSMB5, PSMB6, PSMB7, PSMC1, PSMC2, PSMC3, PSMC4, PSMC5, PSMC6, PSMD1, PSMD11, PSMD12, PSMD13, PSMD14, PSMD2, PSMD3, PSMD4, PSMD5, PSMD6, PSMD7, PSMD8, PSMD9, PSPH, PTDSS2, PTGES2, PTGES3, PTK2, PTK2B, PTMA, PTMS, PTP4A2, PTPA, PTPMT1, PTPN11, PTPN2, PTPN23, PTPN5, PTPN9, PTPRA, PTPRD, PTPRE, PTPRG, PTPRN2, PTPRS, PTPRZ1, PTRH2, PURA, PURB, PVALB, PYCR2, PYCR3, PYGB, PYGM, QDPR, QKI, RAB10, RAB11FIP2, RAB11FIP5, RAB12, RAB14, RAB18, RAB1A, RAB1B, RAB21, RAB23, RAB24, RAB27A, RAB27B, RAB2A, RAB2B, RAB30, RAB31, RAB35, RAB39B, RAB3A, RAB3B, RAB3C, RAB3D, RAB3GAP1, RAB3GAP2, RAB4A, RAB4B, RAB5A, RAB5B, RAB5C, RAB6A, RAB6B, RAB7A, RAB8A, RAB8B, RAB9B, RABGAP1, RABGGTA, RABGGTB, RABL6, RAC3, RACK1, RAD23B, RALA, RALB, RANBP1, RANBP9, RAP1A, RAP1B, RAP1GAP, RAP1GAP2, RAP1GDS1, RAP2A, RAP2B, RAPGEF2, RAPGEF4, RARS1, RASA1, RASA3, RASAL1, RASAL2, RASGRF1, RASGRP1, RBSN, RBX1, RCAN1, RCN2, RDH11, RDH12, RDH14, RDX, REEP2, REEP5, RELL2, RER1, RETREG2, RFTN2, RGS12, RGS14, RGS7, RGS7BP, RHEB, RHOB, RHOG, RHOT1, RHOT2, RIC8A, RIDA, RIMBP2, RIMS1, RIMS2, RIT2, RLBP1, RMDN1, RMDN3, RMND1, RNF11, RNF14, RNH1, RNPEP, ROBO2, ROCK2, ROGDI, RP2, RPH3A, RPL10A, RPL12, RPL13, RPL14, RPL17, RPL18, RPL18A, RPL21, RPL22, RPL23, RPL23A, RPL24, RPL26, RPL27, RPL27A, RPL28, RPL3, RPL30, RPL35A, RPL36, RPL4, RPL5, RPL6, RPL7, RPL8, RPLP0, RPLP1, RPLP2, RPN1, RPN2, RPS10, RPS11, RPS13, RPS14, RPS15A, RPS16, RPS17, RPS19, RPS20, RPS21, RPS23, RPS25, RPS28, RPS29, RPS3, RPS3A, RPS5, RPS6, RPS8, RPS9, RPSA, RPTOR, RRAS, RRAS2, RTCB, RTN1, RTN3, RTN4, RTN4IP1, RTN4RL2, RTRAF, RTTN, RUFY3, RUNDC3A, RUNDC3B, RUVBL1, RUVBL2, RWDD1, RYR2, S100A1, S100A13, S100B, SACM1L, SACS, SAMM50, SAR1A, SARM1, SBF1, SCAI, SCAMP1, SCAMP3, SCAMP4, SCAMP5, SCARB2, SCCPDH, SCFD1, SCG2, SCN1A, SCN1B, SCN2A, SCN2B, SCN3B, SCN8A, SCO2, SCP2, SCRG1, SCRN1, SCRN3, SCYL2, SDCBP, SDF4, SDHA, SDHB, SDHC, SDHD, SDR39U1, SEC11A, SEC13, SEC14L2, SEC22B, SEC23A, SEC24C, SEC31A, SEMA4D, SEMA7A, SEPTIN11, SEPTIN3, SEPTIN4, SEPTIN5, SEPTIN6, SEPTIN7, SEPTIN8, SEPTIN9, SERPINB9, SERPINE2, SFXN1, SFXN3, SFXN5, SGIP1, SGSM1, SGTA, SGTB, SH2D5, SH3BGRL, SH3BGRL2, SH3BGRL3, SH3GL1, SH3GL2, SH3GL3, SH3GLB1, SH3GLB2, SH3KBP1, SHANK1, SHANK2, SHANK3, SHISA4, SHISA6, SHISA7, SHMT2, SHROOM2, SIDT1, SIPA1L1, SIPA1L3, SIRPA, SIRT2, SKP1, SLC12A2, SLC12A5, SLC12A9, SLC13A5, SLC14A1, SLC16A1, SLC17A6, SLC17A7, SLC1A1, SLC1A2, SLC1A3, SLC1A4, SLC22A17, SLC22A23, SLC23A2, SLC24A2, SLC25A1, SLC25A10, SLC25A11, SLC25A12, SLC25A13, SLC25A18, SLC25A20, SLC25A22, SLC25A23, SLC25A25, SLC25A27, SLC25A3, SLC25A4, SLC25A42, SLC25A44, SLC25A46, SLC25A5, SLC25A51, SLC27A1, SLC27A4, SLC2A1, SLC2A3, SLC30A1, SLC30A3, SLC30A9, SLC32A1, SLC38A3, SLC39A10, SLC39A12, SLC39A6, SLC3A2, SLC44A1, SLC44A2, SLC4A1, SLC4A10, SLC4A3, SLC4A4, SLC4A7, SLC4A8, SLC5A3, SLC5A7, SLC60A1, SLC6A1, SLC6A11, SLC6A17, SLC6A7, SLC6A9, SLC7A14, SLC7A2, SLC7A5, SLC7A8, SLC8A1, SLC8A2, SLC9A1, SLC9A6, SLC9A7, SLITRK1, SLITRK5, SLK, SLMAP, SMAP1, SMAP2, SMPD1, SMPD2, SMPD3, SMS, SNAP23, SNAP25, SNAP29, SNAP47, SNAP91, SNAPIN, SNCA, SNCB, SND1, SNPH, SNTA1, SNX1, SNX12, SNX2, SNX27, SNX3, SNX30, SNX4, SNX5, SNX6, SOD1, SOD2, SORBS1, SORBS2, SORCS2, SORCS3, SORT1, SPARCL1, SPATA2L, SPECC1, SPG7, SPIRE1, SPOCK2, SPR, SPRYD7, SPTAN1, SPTB, SPTBN1, SPTBN2, SPTBN4, SRC, SRCIN1, SRGAP2, SRGAP3, SRI, SRM, SRPK2, SRR, SSBP1, SSR1, SSR4, ST13, STAM, STIM1, STIM2, STIP1, STK11, STK39, STMN1, STMN2, STOM, STOML2, STRAP, STRN, STRN3, STRN4, STT3A, STT3B, STUB1, STUM, STX12, STX16, STX1A, STX1B, STX6, STX7, STX8, STXBP1, STXBP3, STXBP5, STXBP5L, STXBP6, SUCLA2, SUCLG1, SUGT1, SULT4A1, SUPV3L1, SURF4, SV2A, SV2B, SVOP, SYAP1, SYN1, SYN2, SYN3, SYNCRIP, SYNE1, SYNGAP1, SYNGR1, SYNGR3, SYNJ1, SYNPO, SYNPR, SYP, SYT1, SYT12, SYT2, SYT3, SYT5, SYT7, TACO1, TAGLN3, TALDO1, TAMM41, TANC1, TANC2, TAOK1, TAOK2, TBC1D10B, TBC1D9B, TBCA, TBCB, TBCE, TBL2, TCP1, TDRKH, TECPR1, TECR, TENM1, TENM2, TENM4, TESC, TEX2, TFAM, TFG, TFRC, THEM4, THEM6, THOP1, THSD7A, THY1, TIMCC, TIMM10, TIMM13, TIMM22, TIMM29, TIMM44, TIMM50, TIMM8B, TIMM9, TIPE3, TIPRL, TJP1, TKT, TLN2, TM9SF2, TM9SF3, TMED10, TMED2, TMED7, TMED9, TMEFF1, TMEM109, TMEM11, TMEM121B, TMEM126A, TMEM132A, TMEM132B, TMEM14C, TMEM160, TMEM178B, TMEM256, TMEM258, TMEM33, TMEM35A, TMEM63B, TMEM65, TMEM87A, TMOD2, TMX1, TMX2, TMX3, TMX4, TNC, TNFRSF21, TNIK, TNPO2, TNR, TOLLIP, TOM1L2, TOMM20, TOMM22, TOMM34, TOMM40, TOMM40L, TOMM6, TOMM70, TPBG, TPD52, TPD52L2, TPI1, TPM1, TPM3, TPM4, TPP1, TPP2, TPPP, TPPP3, TPT1, TRAF3, TRAP1, TRAPPC10, TRAPPC2L, TRAPPC3, TRAPPC5, TRAPPC6B, TRAPPC9, TRHDE, TRIM2, TRIM3, TRIM32, TRIM9, TRIO, TRNT1, TRPM3, TRPV2, TSFM, TSG101, TSN, TSNAX, TSPAN7, TST, TTC1, TTC19, TTC7B, TTLL12, TTN, TTYH1, TTYH3, TUBA1B, TUBA4A, TUBAL3, TUBB, TUBB2A, TUBB2B, TUBB3, TUBB4A, TUBB4B, TUBB6, TUBGCP3, TUFM, TUSC2, TWF1, TWF2, TXN, TXNDC17, TXNL1, TXNRD1, TXNRD2, UBA1, UBA3, UBA5, UBAP2L, UBE2K, UBE2L3, UBE2M, UBE2N, UBE2O, UBE2V2, UBE3A, UBE3B, UBQLN1, UBQLN2, UBR4, UBXN6, UCHL1, UGGT1, UGP2, UNC13A, UNC5A, UPF1, UQCC1, UQCR10, UQCR11, UQCRB, UQCRC1, UQCRC2, UQCRFS1, UQCRH, UQCRQ, USO1, USP14, USP46, USP5, USP7, USP9X, VAC14, VAMP1, VAMP2, VAMP4, VAMP7, VAPA, VAPB, VARS1, VAT1, VAT1L, VBP1, VCAM1, VCAN, VCL, VCP, VDAC1, VDAC2, VDAC3, VGF, VKORC1L1, VPS11, VPS13A, VPS13C, VPS16, VPS18, VPS26A, VPS26B, VPS33B, VPS35, VPS45, VPS50, VPS51, VPS52, VPS53, VSNL1, VTA1, VTI1B, VWA5A, VWA8, WARS1, WASF1, WASF3, WASL, WBP2, WDFY3, WDR1, WDR11, WDR13, WDR20, WDR37, WDR44, WDR47, WDR48, WDR54, WDR7, WFS1, WIPF2, WIPF3, WIPI2, WNK2, WRN, XKR4, XPNPEP1, XPO1, XPO7, XPOT, YARS1, YKT6, YWHAB, YWHAE, YWHAG, YWHAH, YWHAQ, YWHAZ, ZDHHC17, ZFYVE1, ZMPSTE24, ZNF706
